Paper: PMC7649369
Gene lists read by software from the paper's tables and supplementary files (Rummagene). Names were converted to human gene symbols, whatever the organism studied; row order is not kept.

Column: Table_1.xlsx-Table_S2-FAM111A_Related_Immune_Response
Caption: I, 16 WHO grade II, and 14 WHO grade III glioma patients samples ( **Supplementary Table 1**)  Click here for additional data file
Genes (367): ACIN1, ACLY, ACTG1, ACTR1B, ADAM17, ADAM9, ADAR, AEN, AGER, AGL, AGO4, AKAP8, AKT1, ALDOC, AP1M1, AP3B1, APOBEC3B, APOBEC3C, APOBEC3G, APPL1, ARHGAP9, ARL8A, ARNT, ASXL1, ATAD3B, ATAD5, ATP8A1, B2M, BCL10, BIRC2, BPGM, BRCA2, BST2, BTK, BTN2A1, BTN2A2, BTN3A1, BTN3A2, BTN3A3, CACTIN, CANT1, CAP1, CAPN1, CAPZA1, CAPZB, CARD9, CASP1, CASP3, CASP4, CASP8, CBFB, CCNB2, CD101, CD276, CD58, CD74, CD86, CDC42, CDIN1, CDK13, CEBPG, CENPE, CHGA, CHRNB2, CIITA, CKLF, CMTM3, CMTM6, CNOT4, CNPY3, CPLX2, CREB1, CRHR1, CRTC3, CSF3R, CSK, CTPS1, CUL4A, CYBB, CYFIP1, CYFIP2, DBNL, DCAF15, DCTN2, DDOST, DNM2, DOCK11, DOCK2, DOK3, DTX3L, DUSP10, EFNA4, EFNB1, EFNB2, EGR1, EIF2B4, ELF4, ELMOD2, ERAP1, ERCC1, ERCC2, ERMAP, ERP44, ESCO2, ETV6, EVI2B, EXO1, FAM111A, FANCA, FANCC, FANCD2, FGL2, FLT3LG, G3BP1, GAA, GAB3, GALNT2, GAPT, GBP3, GLA, GLB1, GLI2, GLI3, GON4L, GPR65, GPS2, GUSB, HCLS1, HDAC1, HERC5, HGSNAT, HIF1A, HIPK1, HLA-DMA, HLA-DMB, HLA-DOA, HLA-DPA1, HLA-DRA, HMGB2, HMGN2, HOXA3, HOXA5, HOXA7, HOXA9, HOXB3, HOXB4, HSPA1A, IFI16, IFI44, IFIH1, IFNGR2, IGSF6, IKBKB, IL10RB, IL18, IL18BP, ILF2, ILF3, INPP5D, INPPL1, IP6K2, IQGAP1, IQGAP2, IRAK4, IRF2, IRF2BP2, ITGAL, ITGB1, JAK2, JUN, KDELR1, KIF15, KIF22, KIF23, KIF2C, KIF3A, KIF3C, KIF4A, KMT2E, KPNB1, L1CAM, LAIR1, LAMP3, LAT2, LCP2, LMBR1L, LOXL3, LPXN, LRRC17, LSM14A, LYST, MAD2L2, MAN2B1, MAP3K1, MAP3K14, MAPK10, MDK, MECOM, MEIS1, MEIS2, MELK, MFNG, MIA3, MICB, MLH1, MMP25, MOV10, MR1, MSN, MUC1, MYD88, MYO1C, MYSM1, NCAPG2, NCF1, NCSTN, NFATC3, NFE2L2, NFKB1, NFKB2, NKX3-2, NLRC5, NMI, NOD1, NPLOC4, NRAS, NUB1, NUP85, OAS3, ORMDL3, OXSR1, PABPC4, PAF1, PARP14, PARP9, PAXIP1, PDCD1LG2, PGAM1, PGM2, PIAS3, PIK3CG, PIK3R6, PILRA, PILRB, PITX2, PKNOX1, PLCG1, PLD2, PLSCR1, PML, POLM, POLQ, POLR3C, PRKCB, PRKCZ, PRKD1, PRKD2, PRMT1, PRMT6, PRNP, PRRC2C, PSMB2, PSMB4, PSMB8, PSMB9, PSMC2, PSMC4, PSMD11, PSME2, PTBP3, PTMS, PTPN2, PTPRC, PUM1, RAB33A, RAB3C, RACGAP1, RB1, RBCK1, RELA, REST, RFX1, RIPK1, RNASE6, RNF135, RNF166, RNF31, RTKN2, RUNX3, SDC3, SEC22B, SEC24D, SEC31A, SEC61A1, SEMA4A, SENP1, SFPQ, SH3GL2, SH3KBP1, SHMT2, SIPA1L3, SKAP2, SKP2, SLC7A6, SLC7A7, SLC8B1, SLFN11, SNAP25, SOS1, SOX9, SP100, SP2, SP3, SPPL2A, SPPL2B, STAR, STAT1, STAT3, STK3, STXBP2, SYNGR1, TARBP2, TCF7, TCIRG1, TGFB1, TGFBR1, THOC1, TLR3, TMEM106A, TMEM176B, TMOD3, TNFRSF14, TNRC6A, TOLLIP, TOP2A, TP53, TP73, TRAF6, TRAFD1, TRAPPC1, TRIM14, TRIM22, TRIM23, TRIM26, TRIM28, TRIM34, TRIM38, TRIM5, TTC4, TTC7A, TUBB, TXLNA, TYK2, ULBP3, UNG, VAV3, WAS, WASF2, WDR1, WIPF1, XAF1, XRCC5, YTHDF2, ZC3HAV1, ZFP36L1, ZMPSTE24, ZYX

Column: Table_1.xlsx-Table_S3-FAM111A_Related_Immune_Response
Caption: I, 16 WHO grade II, and 14 WHO grade III glioma patients samples ( **Supplementary Table 1**)  Click here for additional data file
Genes (429): A1BG, ACP6, ACTR1A, ACTR3, ADAM9, AGL, AKAP8, ALDOC, ALOX5, ALPK1, ANO6, ANXA1, ANXA2, AP1S2, APOBEC3B, APOBEC3C, APOBEC3D, APOBEC3F, APOBEC3G, APOL1, ARHGAP9, ARL11, ARPC1B, ARPC5, ARTN, ATAD3B, ATAD5, ATP6V0A1, ATP8A1, B2M, BATF3, BAX, BCL10, BCL3, BRCA2, BST2, BTK, BTN2A1, BTN2A2, BTN3A1, BTN3A2, BTRC, C1RL, C3, CACTIN, CALR, CANT1, CAP1, CAPZA1, CARD9, CASP1, CASP3, CASP4, CASP8, CCNB2, CCR5, CD101, CD151, CD160, CD164, CD226, CD276, CD300C, CD300LF, CD33, CD53, CD58, CD74, CDC42, CDK13, CDK6, CEACAM1, CEBPD, CEBPG, CENPE, CHGA, CHRNB2, CIITA, CKLF, CLEC2B, CLEC5A, CLEC7A, CMTM3, CMTM6, CPLX2, CSF3R, CTPS1, CTSA, CTSS, CUL4A, CXCL10, CXCL11, CXCL16, CYFIP1, CYFIP2, DBNL, DCAF15, DCST1, DDOST, DDX60, DOK3, DSN1, DTX3L, DUSP10, ELF2, ELF4, ELMOD2, ERAP1, ERCC1, ERMAP, ERP44, ESCO2, ETV6, EXO1, EXOSC9, F11R, FABP5, FAM111A, FANCA, FANCC, FANCD2, FCER1G, FCGR2A, FCGRT, FES, FGL2, FLNA, FLT3LG, FUCA2, FUT4, FZD5, GAB3, GALNS, GALNT2, GAPT, GBP1, GBP3, GBP4, GBP6, GCA, GFI1, GGH, GLA, GLB1, GLI2, GLMN, GNS, GPR65, GPS2, GRN, GSDMD, GUSB, HAVCR2, HDAC1, HEBP2, HELLS, HERC5, HES1, HEXB, HFE, HLA-A, HLA-B, HLA-C, HLA-DMA, HLA-DMB, HLA-E, HLA-F, HMGB2, HMGN2, HOXA3, HOXA5, HOXA7, HOXB4, HPX, IFI16, IFI30, IFI44, IFIH1, IFNAR2, IFNGR2, IFNLR1, IGFBP2, IKBKB, IL10RB, IL15, IL18, IL18BP, IL7, INPP5D, INPPL1, IQGAP1, IQGAP2, IRAK1, IRAK4, IRF1, IRF2, IRF3, IRF5, IRF7, IRF9, ITGA4, ITGAL, ITGAX, ITGB2, JAG1, KDELR1, KIF15, KIF18A, KIF23, KIF2C, KIF3C, KIF4A, KLHL6, KMT2B, LAIR1, LAT2, LCP2, LEAP2, LILRB1, LILRB3, LOXL3, LPXN, LRCH1, LSM14A, LTB4R, LTBR, LYN, LYST, MAGT1, MAN2B1, MAP3K1, MAP3K14, MAPK10, MAPK3, MAPT, MEIS1, MELK, MICB, MMP14, MOV10, MR1, MSH6, MSN, MUC1, MUL1, MYD88, MYH9, MYO1C, MYSM1, NAIP, NBEAL2, NCAPG2, NCF1, NCSTN, NFAM1, NFKB1, NKX2-5, NLRC4, NLRC5, NMI, NOD1, NRAS, NUP85, OAS1, OAS2, OAS3, OSCAR, OSMR, OTUD4, OTULIN, P2RX4, PABPC4, PAK3, PARP14, PARP9, PDCD1LG2, PDIA3, PDPN, PGAM1, PGM2, PIANP, PIAS3, PIK3R6, PLA2G4A, PLCB1, PLCG1, PLSCR1, PNMA1, POLM, POLQ, POLR3G, PPP3CB, PRAM1, PRDM1, PRKD2, PRMT6, PSMB2, PSMB8, PSMB9, PSMC2, PSMC4, PSME2, PSME4, PTBP3, PTPN2, PTPN22, PTPRC, PTPRN2, PYGL, RAB27A, RAB32, RAB33A, RAB34, RAB3C, RAB5B, RAC2, RAP1A, RAP1B, RAP2B, RB1, RBM15, RELB, REST, RFX1, RHOH, RIOK3, RIPK1, RIPK3, RNF135, RNF166, RUNX1, RUNX3, S100A11, SAMSN1, SASH3, SBNO2, SCIMP, SDCBP, SEC22B, SEC24D, SEC61A1, SERPINA1, SERPINB1, SERPING1, SFPQ, SH2B3, SH3GL2, SHC1, SIGLEC7, SIGLEC9, SIPA1L3, SIT1, SKAP2, SKP2, SLC11A1, SLC16A1, SLC16A3, SLC7A7, SLC7A9, SLC8B1, SNAP23, SOCS1, SOX9, SP100, SPI1, SPN, SPPL2A, SPPL2B, SPTBN2, STAR, STAT1, STAT2, STAT3, STK11IP, STK3, STXBP1, STXBP3, STXBP4, SWAP70, TAP1, TAP2, TAPBP, TARBP2, TBC1D10C, TCIRG1, TFRC, TGFBR1, THEMIS2, THRA, TIFA, TLR1, TLR2, TLR3, TLR6, TMEM64, TMOD3, TNFAIP6, TNFRSF14, TOLLIP, TOP2A, TREML1, TRIM14, TRIM21, TRIM22, TRIM34, TRIM38, TRIM5, TRIM56, TRIM6, TSPAN6, TTC7A, TWSG1, TXLNA, TYK2, ULBP1, UNC93B1, UNG, VAMP2, VAV3, VIM, WASF2, WDR1, XAF1, YTHDF2, ZAP70, ZC3HAV1, ZFP36L2, ZMPSTE24, ZYX

Column: Table_1.xlsx-Table_S4-Unnamed_1
Caption: I, 16 WHO grade II, and 14 WHO grade III glioma patients samples ( **Supplementary Table 1**)  Click here for additional data file
Genes (99): AIF1, ARHGAP15, C1QA, CCL5, CCR1, CCR2, CCR7, CD163, CD2, CD3D, CD48, CD53, CD74, CORO1A, CSF2RB, CXCL10, CXCL11, CXCL9, DOCK2, FCER1G, FGL2, GBP1, GMFG, GZMA, GZMK, HCK, HCLS1, HFE, HLA-A, HLA-B, HLA-C, HLA-DMA, HLA-DMB, HLA-DOA, HLA-DOB, HLA-DPA1, HLA-DPB1, HLA-DQA1, HLA-DQA2, HLA-DQB1, HLA-DQB2, HLA-DRA, HLA-DRB1, HLA-DRB3, HLA-DRB4, HLA-DRB5, HLA-E, HLA-F, HLA-G, IFI30, IFI44, IFI44L, IFIT1, IFIT3, IGDCC3, IGSF1, IGSF11, IGSF21, IGSF22, IGSF5, IGSF6, IGSF8, IL10RA, IL2RG, IL7R, INPP5D, IRF8, ISLR2, ITGB2, KLRK1, LAIR1, LAPTM5, LCK, LST1, MNDA, MS4A4A, MS4A6A, MX1, OAS1, OAS2, OAS3, PIK3CD, PTPRC, RAC2, RNASE6, RSAD2, SAMSN1, SELL, SELPLG, SH2D1A, SLA, SLAMF1, SLC7A7, SLCO2B1, STAT1, STAT4, TAP1, TFEC, TYROBP

Column: Table_1.xlsx-Table_S5-Unnamed_1
Caption: I, 16 WHO grade II, and 14 WHO grade III glioma patients samples ( **Supplementary Table 1**)  Click here for additional data file
Genes (84): ADORA2A, B2M, BTLA, CD160, CD244, CD27, CD276, CD28, CD40, CD40LG, CD48, CD70, CD80, CD86, CD96, CSF1R, CTLA4, CXCL12, CXCR4, ENTPD1, HAVCR2, HHLA2, HLA-A, HLA-B, HLA-C, HLA-DMA, HLA-DMB, HLA-DOA, HLA-DOB, HLA-DPA1, HLA-DPB1, HLA-DQA1, HLA-DQA2, HLA-DQB1, HLA-DRA, HLA-DRB1, HLA-E, HLA-F, HLA-G, ICOS, ICOSLG, IDO1, IL10, IL10RB, IL2RA, IL6, IL6R, KDR, KLRC1, KLRK1, LAG3, LGALS9, LTA, MICB, NECTIN2, NT5E, PDCD1LG2, PVR, RAET1E, STING1, TAP1, TAP2, TAPBP, TGFB1, TGFBR1, TIGIT, TMIGD2, TNFRSF13C, TNFRSF14, TNFRSF18, TNFRSF25, TNFRSF4, TNFRSF8, TNFRSF9, TNFSF13, TNFSF13B, TNFSF14, TNFSF15, TNFSF18, TNFSF4, TNFSF9, ULBP1, VSIR, VTCN1
